Gene lists read by software from the paper's tables and supplementary files (Rummagene). Names were converted to human gene symbols, whatever the organism studied; row order is not kept.

Genes (15): ALOX5 CDKN1B CXCL6 CXCL8 DEDD ERBB3 GAS1 IL1A IL1B IL1R1 IL6 JUN PHLDA1 PTGS2 TFRC
Column: ijms-14-14301.nxml--BPH1_cells
Caption: polypeptide gene enhancer in B-cells inhibitor, alpha was up-regulated in this setting (Figure 3b, **Tables 1**)  List of selected genes significantly up-regulated or down-regulated at six hours of treatment with LSESrGeneCXCL6IL1AIL1BIL1R1PTGS2ALOX5PHLDA1GAS1DEDDCDKN1BPrSF cellsIL6IL8NFkBIZTFRCERBB3JUN

Paper: PMC3742245
